Paper: PMC5786279
Gene lists read by software from the paper's tables and supplementary files (Rummagene). Names were converted to human gene symbols, whatever the organism studied; row order is not kept.

Column: NIHMS934751-supplement-3.xlsx-eIF5B-dependent_targets-Gene_Name
Genes (477): EPS15, SOD1, EIF2B3, GPI, CPSF3, KTN1, VPS52, PAFAH1B2, PSMC5, TBC1D13, SERPINH1, HTATSF1, EPDR1, ATP5PD, S100A6, RPA2, FN1, ENO2, P4HA1, VPS28, STX4, RAB35, CHMP5, SARNP, ANK2, OAT, ATP2B4, PALLD, MAPK7, ALDH7A1, HSPA1B, PEG10, SEC22B, CHMP4B, PTPN12, IMPA1, CLTB, GSK3A, ZNF622, SRP19, MYO18A, PMVK, PELO, ITGB3, STOML2, SH3PXD2A, ERO1A, P3H3, PGRMC1, CACYBP, NIF3L1, LAMB2, HIF1A, ANP32A, RBM4, YBX3, CA12, PPT1, ATXN3, COTL1, WTAP, COLGALT1, SERPINB2, CTU2, PRKCA, NIT2, RAB21, AP3S1, ITPK1, ROCK1, EGFR, ATP6V1C1, CSTB, ESYT2, UCHL1, RABEP1, P4HB, NFKB2, ARHGEF2, NRAS, NRBF2, ITGAV, PPP1R7, PHLDB2, COL6A3, TCP1, UBE2V2, NUMB, SRRM1, GFER, LIMK1, DNMBP, HADHA, UBL4A, PDXK, SHMT2, GOLGA4, LRRFIP1, MAPK1, ESYT1, ABLIM3, RAPH1, RAP1GDS1, NOP56, MMAB, WNK1, IARS2, ENY2, NAMPT, ACTB, MANF, CALR, ITGA5, UQCRC1, ATP6V1D, MAP3K7, SSBP1, DDX23, POLR2E, TMF1, PSIP1, SNX4, NUCB1, RPN1, GOLGA2, POGLUT3, STXBP3, GM2A, ABI1, TUBB3, ATP6V1F, MIX23, ALDH18A1, MEMO1, PRKG1, PSMB5, WASHC5, EIF5B, CD44, TPM4, ASMTL, CCT5, HSPA1A, DDT, TMED9, SPIN1, COL1A1, POLE3, NUDT9, GNS, DIABLO, CNPY3, CTU1, KRAS, GNAS, NHSL3, TRA2B, PPP2R5E, SLC4A1AP, DECR1, CTSB, ATP5F1A, CPA4, SUCLG2, LARP7, HACL2, PPIB, SUB1, ACAT1, EGLN1, F3, NUP50, EXOC5, INPPL1, BANF1, PRDX3, TKT, SFXN3, OPA1, NUP58, LARP1, NUDT14, RAB11FIP5, PRDX1, AARS1, MT1X, DLGAP4, MAGOHB, PSMB3, COL7A1, RNF7, MRPL12, CCDC9, TUBB6, KLC2, YWHAG, AFP, TCERG1, SFXN1, TXN, CAPS, VAPA, MAP4K3, COX5B, NPTN, HMGN4, PDIA3, LIMA1, TRIM16, S100A10, DLG1, BCAS3, GLIPR2, RAB5C, NEU1, SCAF11, SEC23A, EPB41L2, RPL37, NDRG1, KPNA6, MYBBP1A, EPN2, HSPA5, DIS3, CYBRD1, RAB11A, C19orf25, HSP90B1, MYDGF, PRDX2, NAA30, VTA1, ACAA2, ACTG1, GJA1, LRRC40, MID1, SERF2, PDHA1, ACTC1, MDH2, LGALS3, HADHB, TAGLN2, MCC, STUB1, TUBA4A, HSPB8, CD59, RPL37A, PLOD2, RAB11B, RBM28, ATP2B1, ICAM5, FHOD1, TMSB4X, IKBKG, ASPH, SUCLG1, RPL35A, GANAB, TAOK3, CALD1, LDHA, SIPA1, FKBP10, CNPY2, NKRF, GNAI2, ITGA3, SYMPK, USP9X, OXR1, DPY30, SLC2A1, COMT, MBOAT7, CSRP2, ARHGEF6, PSMA4, SBNO2, MAGOH, SMARCE1, HDAC7, ARFGEF2, RALB, NQO1, PPP4C, PPP1R14B, TTLL12, CD109, CBR1, LMAN1, IRF2BPL, POFUT1, SRPK2, PGM2, PLPBP, AP3M2, ATP6V1G1, EHBP1L1, PITPNB, CALU, AIFM1, DBR1, TBL1XR1, MRI1, TSPYL1, PRKCD, THUMPD3, ECHDC1, STX7, PLBD2, MTDH, PSD3, GCC2, H4C1, IDH1, HAGH, LAMC1, H2BC5, COL1A2, ROCK2, LIN7C, AK4, TPM3, PICALM, TTC9C, NTMT1, CHMP2B, UBE2N, PI4K2A, NPC2, PGAM5, PTPN23, HINT2, DNASE2, AP2A2, SAMD1, MARCKS, PCID2, VDAC2, HK2, PDHB, ST13, PRPF40A, LOXL2, TUBB2A, ALDOC, TCOF1, DNAJB11, PLOD3, ANXA6, MVK, ANXA5, ADCY8, PPP1R9B, CYRIB, CAP2, AAMDC, RAC1, RAB14, MICAL1, P3H1, GRB10, MVD, PRPS2, IGFBP2, NXF1, STEAP3, DNAJB4, PFDN4, PRKD2, TRIM32, FDPS, HYOU1, TMEM263, PLIN3, GNB2, SAMD4B, GNPDA1, ATP5PO, CRABP2, GMPPA, ETFA, DLST, SAMHD1, GOLGA1, CTH, RRAGA, TIPRL, ETFB, SMS, HEXA, FKBP9, TIMCC, MIDEAS, RING1, BICD2, PSMB6, FAT4, NUBP2, AP3D1, MAP2K2, GAPDH, NME1, SMC2, CPOX, H2AC21, LSM5, MCTS1, STK4, COL5A1, EIF1B, THBS1, VPS37A, TIMM10B, COPS7A, COX4I1, SRP14, SIRPA, P4HA2, STAM, FADD, PDIA4, GPD1L, WIPF1, PPP4R3A, SMARCA2, TSC22D1, KIF2A, SH3KBP1, PFKP, MIF, ARHGEF40, SEPTIN8, PPIF, SLIRP, THOC3, RAB3GAP1, MAP2K4, CS, TBC1D9B, RAC2, COX17, BMS1, NUDT2, BCAS2, EIF1, DPH2, OTUB1, ECHS1, VDAC1, GUK1, FAM114A1, HSD17B4, EIF4G3, PCMT1, CUL3, NHP2, HSPD1, PURB, KRI1, RPP25L, AKAP10, CYB5R3, FBN1, ARFIP1, LRRFIP2, PDIA6, ATP6V0A1, DIDO1, SNRPA, THOC6, ATP5ME
